Paper: PMC12652855
Source: Rummagene, which extracts columns of genes from supplementary tables. Genes are given as human symbols even where the study used another organism, and not in the table's order.

Column: ijms-26-11140.nxml-Table_1-GeneSymbol
Genes (30): SIAH1 TP53 IGF1 CYCS GADD45G TP73 GTSE1 GADD45B GADD45A THBS1 CDK6 BAX CDKN1A STEAP3 CD82 TP53I3 CCNB3 CCNB2 TP53AIP1 IGFBP3 PMAIP1 CCNB1 BBC3 CDKN2A CDK4 APAF1 MDM4 CDK1 SFN SESN1
